Paper: PMC10777586
Gene lists read by software from the paper's tables and supplementary files (Rummagene). Names were converted to human gene symbols, whatever the organism studied; row order is not kept.

Column: 12943_2023_1919_MOESM1_ESM.docx-4-Supplementary_Table_5_Gene_mutation_impact_on_drug_response
Caption: EGC PDOs were generated according to a previously established protocol [7]. Overall, biopsies of **1**  Additional file 1
Genes (19): SPTA1 ERBB4 TP53 ZFHX3 PTPRT PTPRD ALK SMAD4 PRKDC MSH6 APC FAT1 MET LRP1B CDKN2A PREX2 ERBB2 SPEN ATM
